Paper: PMC6815235
Gene lists read by software from the paper's tables and supplementary files (Rummagene). Names were converted to human gene symbols, whatever the organism studied; row order is not kept.

Column: v1.xml-Table_1-Targets
Genes (5): EDNRA, ADORA2B, TRPV1, CCR2, FAAH
